Paper: PMC12858858
Source: Rummagene, which extracts columns of genes from supplementary tables. Genes are given as human symbols even where the study used another organism, and not in the table's order.

Column: 41467_2025_67965_MOESM3_ESM.csv--gene
Genes (133): ABCC11, ACKR1, ACTA2, AEBP1, AIF1, APOBEC3A, APOC1, AQP1, BACE2, BANK1, BIRC3, C11orf96, C1QA, C1QC, CACNG4, CCDC80, CCL18, CCL19, CCL20, CCL5, CCL8, CCR7, CD14, CD163, CD36, CD3D, CD3E, CD52, CD68, CD79A, CD9, CDH1, CLCA2, CLDN4, COXFA4L3, CRISPLD2, CST1, CTHRC1, CXCL12, CXCL9, CXCR4, CYTIP, DERL3, DPT, DSC2, DSP, EGR1, EIF4EBP1, ELF3, ENAH, EPCAM, ERBB2, FASN, FBLN1, FBLN2, FCER1G, FCGR3A, FGL2, FLNB, FOXA1, GABRP, GATA3, HMGCS2, IGF1, IGSF6, IL2RG, IL32, IL7R, INHBA, ISLR, ITGAX, ITM2C, JUP, KIT, KRT14, KRT23, KRT5, KRT7, KRT8, LRRC15, LRRC31, LTB, LUM, LYZ, MFAP4, MLPH, MMP2, MS4A1, MUC1, MYO5B, MZB1, NCOR2, NNMT, OCIAD2, PCOLCE, PDGFRB, PECAM1, PIGR, POSTN, PTGDS, PTPRC, RARRES2, RORC, S100A14, S100A4, S100A8, SCD, SDC4, SELL, SERPINA3, SFRP1, SFRP4, SH3YL1, SLC5A6, SPARCL1, SPIB, SQLE, SRGN, TACSTD2, TAP1, TAPBP, TCF7, TFAP2A, THBS2, THY1, TNXB, TOP2A, TPD52, TRAF4, TYROBP, UBD, VWF, ZEB2
